Paper: PMC10238838
Source: Rummagene, which extracts columns of genes from supplementary tables. Genes are given as human symbols even where the study used another organism, and not in the table's order.

Column: mmc4.pdf-105-Gene_Name; mmc1.pdf-1-Gene_Name
Caption: Multimedia component 4
Genes (21): ATG12, ADORA2A, ALCAM, AMBP, ANP32B, APP, ANXA1, ABL1, AIRE, ATF1, ABCB1, ADA, AICDA, AKT3, APOE, ARG2, ATG10, A2M, ARG1, ATF2, JAML

Column: mmc4.pdf-106-ATG16L1; mmc1.pdf-2-ATG16L1
Caption: Multimedia component 4
Genes (24): BATF, ATM, BCL6, BMI1, BCL2L1, C1QA, BAX, BST2, BST1, ATG5, BAGE, C1R, C1QBP, BID, BCL10, BLK, BIRC5, AXL, BCL2, C1QB, BLNK, ATG7, BTK, BTLA

Column: mmc4.pdf-107-C1S; mmc1.pdf-3-C1S
Caption: Multimedia component 4
Genes (24): C3, CCL15, C7, CAMP, C5, C6, CCL1, CASP10, C4B, C4BPA, CASP8, C9, CARD9, C3AR1, C2, CCL13, CCL11, CASP1, C8G, C8A, CASP3, CARD11, CCL14, C8B

Column: mmc4.pdf-108-CCL16; mmc1.pdf-4-CCL16
Caption: Multimedia component 4
Genes (24): CCL26, CCL27, CCL3L1, CCL21, CCL3, CCL17, CCL22, CCL24, CCR3, CCL20, CCL25, CCR2, CCL7, CCL4, CCL2, CCL5, CCL8, CCND3, CCL23, CCR4, CCL19, CCR1, CCL18, CCL28

Column: mmc4.pdf-109-CCR5; mmc1.pdf-5-CCR5
Caption: Multimedia component 4
Genes (25): CD164, CD27, CD22, CD1D, CD180, CCRL2, CD2, CCR6, CD160, CD163, CD274, CD200, CD247, CD1C, CCR9, CD1E, CD207, CD1B, CD209, CD1A, CD14, CD19, CCR7, CD24, CD244

Column: mmc4.pdf-110-CD276; mmc1.pdf-6-CD276
Caption: Multimedia component 4
Genes (24): CD33, CD3E, CD5, CD6, CD28, CD3D, CD37, CD47, CD58, CD48, CD38, CD4, CD59, CD63, POLR1G, CD34, CD46, CD44, CD36, CD40, CD55, CD3G, CD40LG, CD53

Column: mmc4.pdf-111-CD68; mmc1.pdf-7-CD68
Caption: Multimedia component 4
Genes (20): CD96, CD81, CD8B, CD79B, CD86, CD79A, CDKN1A, CD70, CD74, CDH1, CDK1, CD83, CDH5, CEACAM1, CD84, CD7, CD9, CD99, CD8A, CD80

Column: mmc4.pdf-112-CEACAM6; mmc1.pdf-8-CEACAM6
Caption: Multimedia component 4
Genes (23): CR2, CR1, CLEC7A, CREB5, CLEC4C, CHIT1, CEBPB, CLEC4A, CFI, CKLF, CHUK, CFP, CMKLR1, CREB1, COL3A1, COLEC12, CFD, CLU, CFB, CLEC5A, CEACAM8, CLEC6A, CMA1

Column: mmc4.pdf-113-CREBBP; mmc1.pdf-9-CREBBP
Caption: Multimedia component 4
Genes (22): CTLA4, CTAGE1, CXCL1, CTSW, CSF2RB, CXCL10, CTSH, CSF1R, CTSL, CSF2, CSF3, CTAG1B, CSF3R, CRP, CT45A1, CTCFL, CSF1, CX3CR1, CXCL11, CTSS, CTSG, CX3CL1

Column: mmc4.pdf-114-CXCL12; mmc1.pdf-10-CXCL12
Caption: Multimedia component 4
Genes (24): RIGI, CXCR6, CXCR3, CYLD, CXCL6, CXCL5, CYFIP2, DDX43, DEFB1, CXCR4, CXCL13, DOCK9, DMBT1, CYBB, CXCL14, CXCL3, CXCR2, CXCL16, CXCR1, DUSP4, DPP4, CXCR5, CXCL2, CXCL9

Column: mmc4.pdf-115-DUSP6; mmc1.pdf-11-DUSP6
Caption: Multimedia component 4
Genes (23): EOMES, FCER1G, EGR2, ENTPD1, FCGR1A, EBI3, ECSIT, FCER2, ELANE, F12, ETS1, EWSR1, F2RL1, FCGR2A, EPCAM, FADD, EGR1, ENG, FCER1A, F13A1, EP300, FAS, ELK1

Column: mmc4.pdf-116-FCGR2B; mmc1.pdf-12-FCGR2B
Caption: Multimedia component 4
Genes (23): FCGR3A, FOS, GZMK, FYN, GZMH, FOXP3, FN1, FUT5, GZMB, FEZ1, FOXJ1, GAGE1, FPR2, GPI, HAMP, GZMM, GTF3C1, GNLY, GZMA, FLT3, GATA3, FLT3LG, FUT7

Column: mmc4.pdf-117-HAVCR2; mmc1.pdf-13-HAVCR2
Caption: Multimedia component 4
Genes (23): ICAM3, HSD11B1, HLA-DRB3, ICAM1, HLA-G, HLA-DMB, HLA-DOB, HCK, ICAM4, ICAM2, HLA-B, HRAS, HLA-C, HLA-DQA1, HLA-E, HLA-DRB4, HMGB1, HLA-DPB1, HLA-DRA, HLA-DQB1, HLA-A, HLA-DMA, HLA-DPA1

Column: mmc4.pdf-118-ICOS; mmc1.pdf-14-ICOS
Caption: Multimedia component 4
Genes (24): IFIT1, IFNGR1, IFNA7, IDO1, IFNAR2, IFIH1, IFNAR1, IFNA2, IFNB1, IFI16, ICOSLG, IFITM2, IFNA1, IFI35, IGF1R, IFNL1, IFNL2, IFI27, IGF2R, IFITM1, IFNA17, IFNA8, IFNG, IFIT2

Column: mmc4.pdf-119-IGLL1; mmc1.pdf-15-IGLL1
Caption: Multimedia component 4
Genes (22): IKBKE, IL17F, IL15, IL12B, IL16, IL11, IL12A, IKBKG, IL17A, IL13, IL17RB, IL10RA, IL15RA, IL13RA2, IL11RA, IL10, IL17B, IL12RB1, IL12RB2, IKBKB, IL17RA, IL13RA1

Column: mmc4.pdf-120-IL18; mmc1.pdf-16-IL18
Caption: Multimedia component 4
Genes (25): IL1RAPL2, IL24, IL1RN, IL21, IL1R2, IL23R, IL18R1, IL33R, IL18RAP, IL36R, IL26, IL21R, IL22RA2, IL19, IL22RA1, IL1B, IL25, IL2RA, IL1A, IL23A, IL1RAP, IL1R1, IL2, IL27, IL22

Column: mmc4.pdf-121-IL2RB; mmc1.pdf-17-IL2RB
Caption: Multimedia component 4
Genes (24): IL5, IL2RG, IL3, IL4R, IL3RA, IRAK1, IL6ST, IL32, INPP5D, CXCL8, IRAK4, IL7R, IL6, IRF3, IL4, IL9, IL6R, IRAK2, IL7, IRF2, ILF3, IL5RA, IRF1, IL34

Column: mmc4.pdf-122-IRF4; mmc1.pdf-18-IRF4
Caption: Multimedia component 4
Genes (20): ITGB1, ITGAE, ITGA2, ISG15, ITCH, IRF5, IRGM, ITGB2, ITGB3, IRF8, ITGA4, ITGAL, ITGAM, ITGA5, ITGAX, ITGA6, ISG20, ITGA1, ITGA2B, IRF7

Column: mmc4.pdf-123-ITGB4; mmc1.pdf-19-ITGB4
Caption: Multimedia component 4
Genes (15): KLRC1, JAK2, KLRF1, JAM3, KLRD1, KLRG1, KIR3DL3, KIR3DL1, KLRB1, KIR3DL2, KLRC2, KIT, JAK3, ITK, JAK1

Column: mmc4.pdf-124-KLRK1; mmc1.pdf-20-KLRK1
Caption: Multimedia component 4
Genes (21): LAIR2, LCP1, LILRA4, LILRA1, LILRB1, LIF, LAMP3, LCK, LCN2, LRP1, LILRB2, LRRN3, LBP, LILRA5, LAG3, LTB, LILRB3, LGALS3, LTA, LAMP1, LAMP2

Column: mmc4.pdf-125-LTBR; mmc1.pdf-21-LTBR
Caption: Multimedia component 4
Genes (23): LY86, MAP2K4, MAGEA3, MAGEC2, MAF, LY96, MAGEC1, LY9, MAGEA1, LTF, MAP3K5, MAGEA12, MAGEB2, MAPK1, MAP4K2, MAP3K7, MAPK11, LYN, MAP3K1, LTK, MAP2K2, MAP2K1, MAGEA4

Column: mmc4.pdf-126-MAPK14; mmc1.pdf-22-MAPK14
Caption: Multimedia component 4
Genes (23): MAVS, MFGE8, MRC1, MAPKAPK2, MAPK3, MR1, MPPED1, MASP2, MIF, MEF2C, MEFV, MME, MS4A1, MCAM, MS4A2, MBL2, MNX1, MASP1, MAPK8, MERTK, MICB, MICA, MARCO

Column: mmc4.pdf-127-MSR1; mmc1.pdf-23-MSR1
Caption: Multimedia component 4
Genes (22): NLRP3, NFKB1, MST1R, NEFL, NFKB2, NRP1, NFATC4, NFKBIA, MUC1, NOD1, NOTCH1, NFATC2, NCR1, NCF4, NFATC3, NCAM1, MYD88, NFATC1, NOD2, NOS2, NLRC5, MX1

Column: mmc4.pdf-128-NT5E; mmc1.pdf-24-NT5E
Caption: Multimedia component 4
Genes (24): OAS3, PIK3CD, PNMA1, PECAM1, PPBP, OSM, POU2F2, PAX5, PLAU, PDGFC, PDCD1LG2, PBK, PLA2G6, POU2AF1, PIN1, PDCD1, PASD1, NUP107, PMCH, PDGFRB, PLA2G1B, PPARG, PLAUR, PIK3CG

Column: mmc4.pdf-129-PRAME; mmc1.pdf-25-PRAME
Caption: Multimedia component 4
Genes (21): PSEN2, PSEN1, PRF1, PRKCE, PTGDR2, RAG1, PVR, RELA, PSMB7, PSMB8, PSMB10, PSMD7, PRG2, PRM1, PTPRC, REL, PSMB9, PTGS2, PYCARD, RELB, PRKCD

Column: mmc4.pdf-130-REPS1; mmc1.pdf-26-REPS1
Caption: Multimedia component 4
Genes (25): RIPK2, S100A7, S100A8, SIGLEC1, SH2D1A, SH2B2, S100B, RUNX1, RUNX3, SELPLG, RRAD, ROPN1, SIGIRR, SELE, RORA, SEMG1, SH2D1B, S100A12, SELL, SBNO2, SERPINB2, RORC, RPS6, SERPING1, SAA1

Column: mmc4.pdf-131-SLAMF1; mmc1.pdf-27-SLAMF1
Caption: Multimedia component 4
Genes (22): SPN, SLC11A1, SOCS1, SPANXB1, STAT4, STAT1, SLAMF7, SPACA3, SMAD2, STAT3, SLAMF6, STAT5B, SSX4, SSX1, SPO11, ST6GAL1, SPP1, SMAD3, SPINK5, STAT2, SMPD3, SPA17

Column: mmc4.pdf-132-STAT6; mmc1.pdf-28-STAT6
Caption: Multimedia component 4
Genes (23): TFRC, TAL1, TGFB1, TICAM1, TCF7, TFEB, TANK, TBX21, THBD, SYK, TAP2, TICAM2, TFE3, SYT17, TAB1, THBS1, TBK1, SYCP1, THY1, TGFB2, TARP, TAPBP, TAP1

Column: mmc4.pdf-133-TIGIT; mmc1.pdf-29-TIGIT
Caption: Multimedia component 4
Genes (22): TLR2, TNFRSF10B, TNFRSF14, TLR3, TNFRSF11A, TLR1, TIRAP, TNFAIP3, TNF, TLR5, TNFRSF11B, TNFRSF12A, TNFRSF13C, TLR6, TLR4, TLR8, TLR10, TNFRSF13B, TLR7, TMEFF2, TNFRSF10C, TLR9

Column: mmc4.pdf-134-TNFRSF17; mmc1.pdf-30-TNFRSF17
Caption: Multimedia component 4
Genes (23): TPSAB1, TNFSF13, TNFSF18, TNFSF13B, TNFSF15, TRAF3, TNFRSF18, TNFRSF1B, TNFSF10, TNFRSF8, TOLLIP, TPTE, TNFRSF4, TNFRSF9, TNFSF4, TRAF6, TP53, TNFSF8, TNFSF11, TNFSF14, TNFRSF1A, TRAF2, TNFSF12

Column: mmc4.pdf-136-DDX50; mmc1.pdf-32-DDX50
Caption: Multimedia component 4
Genes (25): MTMR14, POLR2A, TRIM39, DNAJC14, EDC3, NUBP1, SDHA, TBP, DHX16, PPIA, TMUB2, SAP130, ERCC3, HDAC3, G6PD, FCF1, GPATCH3, MRPS5, TLK2, SF3A3, GUSB, NOL7, EIF2B4, PRPF38A, HPRT1

Column: mmc4.pdf-137-TUBB; mmc1.pdf-33-TUBB
Caption: Multimedia component 4
Genes (5): USP39, ZNF143, ZKSCAN5, ZC3H14, ZNF346
